Paper: PMC7403834
Source: Rummagene, which extracts columns of genes from supplementary tables. Genes are given as human symbols even where the study used another organism, and not in the table's order.

Column: CTM2-10-e98-s001.xlsx-Table_S1-Unnamed_2
Caption: Supporting Information  Click here for additional data file
Genes (6): CTLA4 FOXP3 GPR15 IL32 IL4 IL5

Column: CTM2-10-e98-s001.xlsx-Table_S1-Unnamed_8
Caption: Supporting Information  Click here for additional data file
Genes (124): ABL1 ANAPC1 ANAPC10 ANAPC11 ANAPC13 ANAPC2 ANAPC4 ANAPC5 ANAPC7 ATM ATR BUB1 BUB1B BUB3 CCNA1 CCNA2 CCNB1 CCNB2 CCNB3 CCND1 CCND2 CCND3 CCNE1 CCNE2 CCNH CDC14A CDC14B CDC16 CDC20 CDC23 CDC25A CDC25B CDC25C CDC26 CDC27 CDC45 CDC6 CDC7 CDK1 CDK2 CDK4 CDK6 CDK7 CDKN1A CDKN1B CDKN1C CDKN2A CDKN2B CDKN2C CDKN2D CHEK1 CHEK2 CREBBP CUL1 DBF4 E2F1 E2F2 E2F3 E2F4 E2F5 EP300 ESPL1 FZR1 GADD45A GADD45B GADD45G GSK3B HDAC1 HDAC2 MAD1L1 MAD2L1 MAD2L2 MCM2 MCM3 MCM4 MCM5 MCM6 MCM7 MDM2 MYC ORC1 ORC2 ORC3 ORC4 ORC5 ORC6 PCNA PKMYT1 PLK1 PRKDC PTTG1 PTTG2 RAD21 RB1 RBL1 RBL2 RBX1 SFN SKP1 SKP2 SMAD2 SMAD3 SMAD4 SMC1A SMC1B SMC3 STAG1 STAG2 TFDP1 TFDP2 TGFB1 TGFB2 TGFB3 TP53 TTK WEE1 WEE2 YWHAB YWHAE YWHAG YWHAH YWHAQ YWHAZ ZBTB17

Column: CTM2-10-e98-s001.xlsx-Table_S1-Unnamed_9
Caption: Supporting Information  Click here for additional data file
Genes (33): APEX1 APEX2 FEN1 HMGB1 LIG1 LIG3 MBD4 MPG MUTYH NEIL1 NEIL2 NEIL3 NTHL1 OGG1 PARP1 PARP2 PARP3 PARP4 PCNA POLB POLD1 POLD2 POLD3 POLD4 POLE POLE2 POLE3 POLE4 POLL SMUG1 TDG UNG XRCC1

Column: CTM2-10-e98-s001.xlsx-Table_S1-Unnamed_10
Caption: Supporting Information  Click here for additional data file
Genes (36): DNA2 FEN1 LIG1 MCM2 MCM3 MCM4 MCM5 MCM6 MCM7 PCNA POLA1 POLA2 POLD1 POLD2 POLD3 POLD4 POLE POLE2 POLE3 POLE4 PRIM1 PRIM2 RFC1 RFC2 RFC3 RFC4 RFC5 RNASEH1 RNASEH2A RNASEH2B RNASEH2C RPA1 RPA2 RPA3 RPA4 SSBP1

Column: CTM2-10-e98-s001.xlsx-Table_S1-Unnamed_11
Caption: Supporting Information  Click here for additional data file
Genes (37): ABRAXAS1 ATM BABAM2 BARD1 BLM BRCA1 BRCA2 BRCC3 BRIP1 EME1 MRE11 MUS81 NBN PALB2 POLD1 POLD2 POLD3 POLD4 RAD50 RAD51 RAD51C RAD52 RAD54B RAD54L RBBP8 RPA1 RPA2 RPA3 RPA4 SSBP1 SYCP3 TOP3A TOP3B TOPBP1 UIMC1 XRCC2 XRCC3

Column: CTM2-10-e98-s001.xlsx-Table_S1-Unnamed_12
Caption: Supporting Information  Click here for additional data file
Genes (23): EXO1 LIG1 MLH1 MLH3 MSH2 MSH3 MSH6 PCNA PMS2 POLD1 POLD2 POLD3 POLD4 RFC1 RFC2 RFC3 RFC4 RFC5 RPA1 RPA2 RPA3 RPA4 SSBP1

Column: CTM2-10-e98-s001.xlsx-Table_S1-Unnamed_13
Caption: Supporting Information  Click here for additional data file
Genes (45): CCNH CDK7 CETN2 CUL4A CUL4B DDB1 DDB2 ERCC1 ERCC2 ERCC3 ERCC4 ERCC5 ERCC6 ERCC8 GTF2H1 GTF2H2 GTF2H2C GTF2H3 GTF2H4 GTF2H5 LIG1 MNAT1 PCNA POLD1 POLD2 POLD3 POLD4 POLE POLE2 POLE3 POLE4 RAD23A RAD23B RBX1 RFC1 RFC2 RFC3 RFC4 RFC5 RPA1 RPA2 RPA3 RPA4 XPA XPC

Column: CTM2-10-e98-s001.xlsx-Table_S1-Unnamed_14
Caption: Supporting Information  Click here for additional data file
Genes (70): AIFM2 APAF1 ATM ATR BAX BBC3 BCL2 BCL2L1 BID CASP3 CASP8 CASP9 CCNB1 CCNB2 CCND1 CCND2 CCND3 CCNE1 CCNE2 CCNG1 CCNG2 CD82 CDK1 CDK2 CDK4 CDK6 CDKN1A CDKN2A CHEK1 CHEK2 COP1 CYCS DDB2 EI24 FAS GADD45A GADD45B GADD45G GORAB GTSE1 IGF1 IGFBP3 MDM2 MDM4 PERP PMAIP1 PPM1D PTEN RCHY1 RPRM RRM2 RRM2B SERPINB5 SERPINE1 SESN1 SESN2 SESN3 SFN SHISA5 SIAH1 SIVA1 STEAP3 THBS1 TNFRSF10B TP53 TP53AIP1 TP53I3 TP73 TSC2 ZMAT3

Column: CTM2-10-e98-s001.xlsx-Table_S1-Unnamed_15
Caption: Supporting Information  Click here for additional data file
Genes (117): ACIN1 AQR BCAS2 BUD31 CCDC12 CDC40 CDC5L CHERP CRNKL1 CTNNBL1 CWC15 DDX23 DDX42 DDX46 DDX5 DHX15 DHX16 DHX38 DHX8 EFTUD2 EIF4A3 HNRNPA1 HNRNPA1L2 HNRNPA3 HNRNPC HNRNPCL1 HNRNPK HNRNPM HNRNPU HSPA1A HSPA1B HSPA1L HSPA2 HSPA6 HSPA8 ISY1 LSM2 LSM3 LSM4 LSM5 LSM6 LSM7 MAGOH MAGOHB NCBP1 NCBP2 PCBP1 PHF5A PLRG1 PPIE PPIH PPIL1 PQBP1 PRPF18 PRPF19 PRPF3 PRPF31 PRPF38A PRPF38B PRPF4 PRPF40A PRPF40B PRPF6 PRPF8 PUF60 RBM17 RBM22 RBM25 RBM8A RBMX RBMXL1 RBMXL2 RBMXL3 RP9 SART1 SF3A1 SF3A2 SF3A3 SF3B1 SF3B2 SF3B3 SF3B4 SF3B5 SLU7 SMNDC1 SNRNP200 SNRNP27 SNRNP40 SNRNP70 SNRPA SNRPA1 SNRPB SNRPB2 SNRPC SNRPD1 SNRPD2 SNRPD3 SNRPE SNRPF SNRPG SNU13 SNW1 SYF2 TCERG1 THOC1 THOC2 THOC3 TRA2A TRA2B TXNL4A U2AF1 U2AF1L4 U2AF2 USP39 WBP11 XAB2 ZMAT2
